Paper: PMC9728848
Source: Rummagene, which extracts columns of genes from supplementary tables. Genes are given as human symbols even where the study used another organism, and not in the table's order.

Column: 0034-7167-reben-75-06-e20210346.nxml--Unnamed_0
Caption: to compliance with conformities, when comparing the pre-intervention and post-intervention results, as evidenced in **Table 2**  Evaluation and re-evaluation of compliance with the conformities and nonconformities by analyzed criteria, Hospital Rio Grande, Natal, Rio Grande do Norte, Brazil, 2019CompliantC1C2C3C4C5C6C7Total
Genes (6): C4A, C7, C3, C2, C5, C6
